Paper: PMC5198962
Gene lists read by software from the paper's tables and supplementary files (Rummagene). Names were converted to human gene symbols, whatever the organism studied; row order is not kept.

Column: CAS-107-1888-s004.xlsx-Table_S4-Table_S4_Differentially_expressed_proteins_in_iTRAQ
Caption: Table S4. Differentially expressed proteins in isobaric tag for relative quantitation (iTRAQ)  Click here for additional data file
Genes (226): SERPINB8, KRT14, PACSIN3, UQCRFS1, ZNF519, RYR3, ROCK1, APC2, HEXIM1, MAP2K4, SLC26A2, PEBP1, TARBP1, COA3, WLS, FERMT1, PRCP, MIF, GTF2A1, MOGS, LNPEP, PDCD4, TMEM33, SRP9, KRT2, MAGEC2, ITGB4, CROCC2, ALB, ABCB6, DDT, ARL2, AP2S1, GSN, BID, SPECC1L, SDC4, HLA-DRA, SLC39A14, NDUFB11, WRN, HSPA12A, TTLL5, MYCBP2, NES, MYO6, VTI1B, MRRF, TBC1D4, BAIAP2, EP400, NFIC, HLA-DRB4, DEPDC7, NDC1, TWF1, SS18, SERPINB2, ITPK1, CCNB1, HMGA2, CDC42BPB, RBM45, KRT10, ATP6V1D, CKB, MACF1, PRRC2C, MYO19, MLKL, PHAF1, BMS1, LAMP2, DDX59, DNASE2, HMGB3, IFT74, KRT1, INPP5F, GPX1, GDA, HSPA1L, CAPS, IDH1, PDPK1, NAA30, SLC44A2, RASA1, PLAUR, SHOC2, THAP11, SCAF8, MAVS, TNFAIP2, STIM2, NQO1, SPAG9, THBS1, SLC25A5, USP34, ATP2C1, GNG5, MVP, SH3BP5L, CEP85, MTMR9, CHD9, GNAI3, NOL9, GPN1, RPL18A, RPL6, TRAF1, BACC1, SNRPE, IMPDH1, MAP3K7, PUM3, NFATC2, PPP6R1, RSF1, TTC19, DSTN, TTN, XPNPEP3, CHCHD5, TPM1, RRP7A, TERF2, H2BC18, MAP4K4, HDDC3, PHGDH, HAUS3, MFF, S100A16, CCDC90B, IRS2, CIRBP, TRIP4, PTPRF, CALCOCO2, PIWIL2, CYCS, MYO18A, UCK2, IFT172, KYNU, LOXL4, ICAM1, GOSR2, CHP1, SH3BP1, JUNB, ISG20L2, NNMT, PYCR1, ALDH1A3, NEFL, LPCAT1, MAP1B, RABGGTA, DLC1, HUS1, MAGEA10, NUDCD2, POLR2L, RAB12, ANXA6, LAMC1, HLA-DRB3, FHIP2A, GUF1, PLEKHF2, PAGE5, RHOT1, TXN2, L1CAM, MALT1, DGCR8, PDCD11, QKI, MARCKS, CARHSP1, PRRC2A, CENPU, CLIP2, TBCA, ANKS1B, DCUN1D5, TAGLN3, UBE2T, ESPL1, IDH2, STAG2, H4C1, PIP4K2B, FGD4, GAS7, PDLIM7, CLPTM1, SRGAP1, EEF1A2, HTRA2, NR3C1, NDUFAB1, MDC1, AP2A2, BAZ1B, H2BC17, CCDC51, PAWR, TUBB3, RPS19, FAM114A1, CENPL, MTA2, DCD, POLR1F, GPS1, NAPRT, XIRP2, GDAP1, RIOX1, LGALS8, KRT9
